Paper: PMC6685019
Gene lists read by software from the paper's tables and supplementary files (Rummagene). Names were converted to human gene symbols, whatever the organism studied; row order is not kept.

Column: rsif20190230.nxml--Gene
Caption: under positive selection in the human oesophagus mutation data [5] have a non-zero TPM (**table 1**)  RNA levels for genes under positive selection in the oesophagus. RNA-seq data from the Human Protein Atlas [39] (Methods) for the genes under positive selection in the human oesophagus [5]NOTCH1NOTCH2NOTCH3TP53CUL3FAT1ARID1AKMT2DAJUBAPIK3CAARID2NFE2L2TP63CCND1
Genes (14): AJUBA, ARID1A, ARID2, CCND1, CUL3, FAT1, KMT2D, NFE2L2, NOTCH1, NOTCH2, NOTCH3, PIK3CA, TP53, TP63
